Paper: PMC10832474
Source: Rummagene, which extracts columns of genes from supplementary tables. Genes are given as human symbols even where the study used another organism, and not in the table's order.

Column: mmc1.docx-0-Gene
Genes (6): ABCG5, APOB, APOE, LDLR, LIPA, PCSK9
